Paper: PMC8227790
Gene lists read by software from the paper's tables and supplementary files (Rummagene). Names were converted to human gene symbols, whatever the organism studied; row order is not kept.

Column: biology-10-00501.nxml--Protein
Caption: miRNA seed regions. The results of UTRScan, PolymiRTS database, and MicroSNiPer are listed in **Table 10**  UTR SNPs associated with RA and their predictive regulatory rolePTPN22TAGAPIRF5rs10954213ETS1
Genes (18): AIRE CD226 CTLA4 FCGR2A FCGR2B IL6R IRAK1 NFKBIE PADI4 PLD4 PRKCH PTPN22 RTKN2 SH2B3 TNFAIP3 TYK2 WDFY4 YDJC
